Paper: PMC12126225
Source: Rummagene, which extracts columns of genes from supplementary tables. Genes are given as human symbols even where the study used another organism, and not in the table's order.

Column: jci-135-177533-s285.xlsx-Fig_1H-Bailey_GP4_squamous
Genes (20): CDCA5, TPX2, KIF2C, ERCC6L, PTTG1, MCM10, UBE2C, KIF18A, CKAP2L, DEPDC1, CDC20, KIF4A, NCAPG, CCNA2, HASPIN, NCAPH, CCNB1, BUB1, SPAG5, H2BC17

Column: jci-135-177533-s285.xlsx-Fig_1H-Bailey_GP5_squamous
Genes (20): MRPL17, HAT1, RUVBL1, ALYREF, EIF2S2, TOMM40, CKS1B, PAICS, PSMA7, CCT5, PPAT, MRPL11, PSMA1, CCT7, BRIX1, HSPE1, DKC1, EIF4A3, CCT6A, LYAR

Column: jci-135-177533-s285.xlsx-Fig_6C-Vim_Gene_Set
Genes (17): HSPA2, CEACAM5, PGR, ESR1, SVIP, SYVN1, CAPN2, ZNF154, EOMES, GDF15, TWIST1, POU4F2, TWF1, TMEFF2, HOXA9, VCP, VIM

Column: jci-135-177533-s285.xlsx-Supplementary_Fig_1B-COLLISSON_QUASI-MESENCHYMAL
Genes (20): AIM2, HMMR, FERMT1, AHNAK2, CALHM6, KRT14, GPM6B, PHLDA1, NT5E, CKS2, LOX, HK2, S100A2, PAPPA, CAV1, SLC16A1, TWIST1, PMAIP1, SLC5A3, SLC2A3

Column: jci-135-177533-s285.xlsx-Supplementary_Fig_1B-MOFFFITT_BASAL_LIKE
Genes (24): SERPINB4, CST6, ANXA8L1, KRT7, SPRR3, KRT15, KRT6A, LEMD1, GPR87, KRT17, SLC2A1, FGFBP1, LY6D, SACK1A, S100A2, SPRR1B, CTSV, DHRS9, KRT6C, SCEL, AREG, TNS4, VGLL1, SERPINB3
